Source: Rummagene, which extracts columns of genes from supplementary tables. Genes are given as human symbols even where the study used another organism, and not in the table's order.

Genes (14): CBL, CEP63, RBBP8, PTPN11, NIN, KRAS, BRAF, CEP152, RAF1, MAP2K1, MECP2, JAG1, SOS1, CPAP
Column: ijms-26-05241.nxml-Table_2-Primary_Genetic_Disorder

Genes (5): SPRED1, PCNT, HRAS, NRAS, AFF4
Column: ijms-26-05241.nxml-Table_2-Chromosome

Paper: PMC12154784
